Paper: PMC12130048
Gene lists read by software from the paper's tables and supplementary files (Rummagene). Names were converted to human gene symbols, whatever the organism studied; row order is not kept.

Column: Table2.docx-0-Gene
Genes (6): CD86, GAPDH, IL10, MRC1, SERPINE2, STAT1
